Paper: PMC9252011
Source: Rummagene, which extracts columns of genes from supplementary tables. Genes are given as human symbols even where the study used another organism, and not in the table's order.

Column: sj-xls-3-imr-10.1177_03000605221106285.xls-RBP_table-gene_name
Caption: sj-xls-3-imr-10.1177_03000605221106285 - Supplemental material for Development and validation of novel prognostic models based on RNA-binding proteins in breast cancer  Click here for additional data file
Genes (1529): A1CF AAR2 AARS1 AARS2 AARSD1 ABCE1 ABCF1 ABT1 ACIN1 ACO1 ADAD1 ADAD2 ADAR ADARB1 ADARB2 ADAT1 ADAT2 ADAT3 AEN AFF1 AFF2 AFF3 AFF4 AGFG1 AGO1 AGO2 AGO3 AGO4 AIMP1 AIMP2 AKAP1 AKAP17A AKAP8 AKAP8L ALKBH1 ALKBH5 ALKBH8 ALYREF ANG ANGEL1 ANGEL2 ANKHD1 ANKRD17 APEX1 API5 APOBEC1 APOBEC2 APOBEC3F APOBEC3G APOBEC3H APOBEC4 APTX AQR ARHGEF28 ARL6IP4 ASCC1 ASH1L ATXN1 ATXN1L ATXN2 ATXN2L AUH AZGP1 BARD1 BAZ2A BAZ2B BCDIN3D BCLAF1 BCLAF3 BICC1 BMS1 BOLL BOP1 BRCA1 BRIX1 BUD13 BYSL BZW1 BZW2 C11orf68 C1D C1QBP C2orf15 CACTIN CALR CALR3 CANX CAPRIN1 CAPRIN2 CARHSP1 CARS1 CARS2 CASC3 CAVIN1 CCAR1 CCAR2 CCDC59 CCDC86 CCNT1 CCNT2 CD2BP2 CDC40 CDC5L CDK5RAP1 CDK9 CEBPZ CELF1 CELF2 CELF3 CELF4 CELF5 CELF6 CHERP CHTOP CIRBP CLASRP CLK1 CLK2 CLK3 CLK4 CLP1 CMSS1 CMTR1 CMTR2 CNBP CNOT1 CNOT10 CNOT11 CNOT2 CNOT3 CNOT4 CNOT6 CNOT6L CNOT7 CNOT8 CNOT9 CNP CPEB1 CPEB2 CPEB3 CPEB4 CPSF1 CPSF2 CPSF3 CPSF4 CPSF4L CPSF6 CPSF7 CRNKL1 CRYZ CSDC2 CSDE1 CSTF1 CSTF2 CSTF2T CSTF3 CTIF CTU1 CTU2 CWC15 CWC22 CWC25 CWC27 CWF19L1 CWF19L2 DALRD3 DAP3 DARS1 DARS2 DAZ1 DAZ2 DAZ3 DAZ4 DAZAP1 DAZL DBR1 DCAF13 DCP1A DCP1B DCP2 DCPS DDX1 DDX10 DDX17 DDX18 DDX19A DDX19B DDX20 DDX21 DDX23 DDX24 DDX25 DDX27 DDX28 DDX31 DDX39A DDX39B DDX3X DDX3Y DDX4 DDX41 DDX42 DDX43 DDX46 DDX47 DDX49 DDX5 DDX50 DDX51 DDX52 DDX53 DDX54 DDX55 DDX56 DDX59 DDX6 DDX60 DDX60L DEK DENR DGCR8 DHX15 DHX16 DHX29 DHX30 DHX32 DHX33 DHX34 DHX35 DHX36 DHX37 DHX38 DHX40 DHX57 DHX58 DHX8 DHX9 DICER1 DIMT1 DIS3 DIS3L DIS3L2 DKC1 DNAAF2 DNAAF6 DNAJC17 DNAJC21 DND1 DNMT1 DNMT3B DNTTIP2 DQX1 DRG1 DRG2 DROSHA DUS1L DUS2 DUS3L DUS4L DUSP11 DXO DYNC1H1 DYNLL1 DZIP1 DZIP1L DZIP3 EARS2 EBNA1BP2 EDC3 EDC4 EED EEF1A1 EEF1A2 EEF1AKMT2 EEF1B2 EEF1D EEF1E1 EEF1G EEF2 EEF2K EEFSEC EFTUD2 EIF1 EIF1AD EIF1AX EIF1AY EIF1B EIF2A EIF2AK1 EIF2AK2 EIF2AK3 EIF2AK4 EIF2B1 EIF2B2 EIF2B3 EIF2B4 EIF2B5 EIF2D EIF2S1 EIF2S2 EIF2S3 EIF2S3B EIF3A EIF3B EIF3C EIF3CL EIF3D EIF3E EIF3G EIF3H EIF3I EIF3J EIF3K EIF3L EIF3M EIF4A1 EIF4A2 EIF4A3 EIF4B EIF4E EIF4E1B EIF4E2 EIF4E3 EIF4ENIF1 EIF4G1 EIF4G2 EIF4G3 EIF4H EIF5 EIF5A EIF5A2 EIF5AL1 EIF5B EIF6 ELAC1 ELAC2 ELAVL1 ELAVL2 ELAVL3 ELAVL4 EMG1 ENDOG ENDOU ENDOV ENOX1 ENOX2 EPRS1 ERAL1 ERI1 ERI2 ERI3 ERN1 ERN2 ESF1 ESRP1 ESRP2 ESS2 ETF1 EWSR1 EXO1 EXOG EXOSC1 EXOSC10 EXOSC2 EXOSC3 EXOSC4 EXOSC5 EXOSC6 EXOSC7 EXOSC8 EXOSC9 EZH2 FAM120A FAM120B FAM120C FARS2 FARSA FARSB FASTK FASTKD1 FASTKD2 FASTKD3 FASTKD4 FASTKD5 FAU FBL FBLL1 FBXO17 FCF1 FDXACB1 FIP1L1 FMR1 FRG1 FTO FTSJ1 FTSJ3 FUBP1 FUBP3 FUS FXR1 FXR2 FYTTD1 G3BP1 G3BP2 GAPDH GAR1 GATB GATC GCFC2 GEMIN2 GEMIN4 GEMIN5 GEMIN6 GEMIN7 GEMIN8 GFM1 GFM2 GLE1 GNL1 GNL2 GNL3 GNL3L GPATCH1 GPATCH4 GPATCH8 GPKOW GRSF1 GRWD1 GSPT1 GSPT2 GTF2F1 GTF3A GTPBP1 GTPBP10 GTPBP2 GTPBP3 GTPBP4 GUF1 HABP4 HARS1 HARS2 HBS1L HDLBP HEATR1 HELZ HELZ2 HENMT1 HEXIM1 HEXIM2 HINT3 HNRNPA0 HNRNPA1 HNRNPA1L2 HNRNPA2B1 HNRNPA3 HNRNPAB HNRNPC HNRNPCL1 HNRNPD HNRNPDL HNRNPF HNRNPH1 HNRNPH2 HNRNPH3 HNRNPK HNRNPL HNRNPLL HNRNPM HNRNPR HNRNPU HNRNPUL1 HNRNPUL2 HTATSF1 IARS1 IARS2 IFIH1 IFIT1 IFIT1B IFIT2 IFIT3 IFIT5 IGF2BP1 IGF2BP2 IGF2BP3 IGHMBP2 ILF2 ILF3 IMP3 IMP4 INTS1 INTS10 INTS11 INTS12 INTS2 INTS3 INTS4 INTS5 INTS6 INTS6L INTS7 INTS8 INTS9 IPO11 IPO13 IPO4 IPO5 IPO7 IPO8 IPO9 IREB2 ISG20 ISG20L2 ISY1 JAKMIP1 KARS1 KAT8 KGD4 KHDC1 KHDC1L KHDRBS1 KHDRBS2 KHDRBS3 KHNYN KHSRP KIN KPNB1 KRR1 L1TD1 LARP1 LARP1B LARP4 LARP4B LARP6 LARP7 LARS1 LARS2 LAS1L LCMT2 LENG9 LIN28A LIN28B LONP1 LRPPRC LRRC47 LRRFIP1 LRRFIP2 LSG1 LSM1 LSM10 LSM11 LSM12 LSM14A LSM14B LSM2 LSM3 LSM4 LSM5 LSM6 LSM7 LUC7L LUC7L2 LUC7L3 LUZP4 MAEL MAGOH MAGOHB MAK16 MARF1 MARS2 MATR3 MAZ MBNL1 MBNL2 MBNL3 MCTS1 MECP2 MEPCE METTL1 METTL14 METTL25B METTL2A METTL2B METTL3 METTL5 MEX3A MEX3B MEX3C MEX3D MIF4GD MKRN1 MKRN2 MKRN3 MOV10 MOV10L1 MPHOSPH10 MPHOSPH6 MRM1 MRM2 MRM3 MRPL1 MRPL10 MRPL11 MRPL12 MRPL13 MRPL14 MRPL15 MRPL16 MRPL17 MRPL18 MRPL19 MRPL2 MRPL20 MRPL21 MRPL22 MRPL23 MRPL24 MRPL27 MRPL28 MRPL3 MRPL30 MRPL32 MRPL33 MRPL34 MRPL35 MRPL36 MRPL37 MRPL38 MRPL39 MRPL4 MRPL40 MRPL41 MRPL42 MRPL43 MRPL44 MRPL45 MRPL46 MRPL47 MRPL48 MRPL49 MRPL50 MRPL51 MRPL52 MRPL53 MRPL54 MRPL55 MRPL57 MRPL58 MRPL9 MRPS10 MRPS11 MRPS12 MRPS14 MRPS15 MRPS16 MRPS17 MRPS18A MRPS18B MRPS18C MRPS2 MRPS21 MRPS22 MRPS23 MRPS24 MRPS25 MRPS26 MRPS27 MRPS28 MRPS30 MRPS31 MRPS33 MRPS34 MRPS35 MRPS5 MRPS6 MRPS7 MRPS9 MRRF MRTO4 MSI1 MSI2 MSL3 MTERF4 MTFMT MTG1 MTHFSD MTIF2 MTIF3 MTO1 MTPAP MTREX MTRF1 MTRF1L MTRFR MVP MYEF2 N4BP1 NAA38 NAF1 NANOS1 NANOS2 NANOS3 NARS1 NARS2 NAT10 NCBP1 NCBP2 NCBP2L NCBP3 NELFE NFX1 NGDN NHP2 NIFK NIP7 NKRF NMD3 NOA1 NOB1 NOC2L NOC3L NOC4L NOCT NOL10 NOL11 NOL12 NOL3 NOL6 NOL7 NOL8 NOL9 NOLC1 NOM1 NONO NOP10 NOP14 NOP16 NOP2 NOP53 NOP56 NOP58 NOP9 NOVA1 NOVA2 NPM1 NPM2 NPM3 NR0B1 NSA2 NSRP1 NSUN2 NSUN3 NSUN4 NSUN5 NSUN6 NSUN7 NUCLEOLIN NUDT16 NUDT16L1 NUDT21 NUFIP1 NUFIP2 NUP153 NUP42 NUTF2 NXF1 NXF2 NXF2B NXF3 NXT1 NXT2 NYNRIN OAS1 OAS2 OAS3 OASL PA2G4 PABPC1 PABPC1L PABPC1L2A PABPC1L2B PABPC3 PABPC4 PABPC4L PABPC5 PABPN1 PABPN1L PAIP1 PAIP2 PAIP2B PAN2 PAN3 PAPOLA PAPOLB PAPOLG PARK7 PARN PARP1 PARP12 PARP4 PARS2 PATL1 PATL2 PCBP1 PCBP2 PCBP3 PCBP4 PCF11 PDCD11 PDCD4 PDCD7 PDE12 PEG10 PELO PES1 PHAX PHF5A PHRF1 PIH1D1 PIH1D2 PIN4 PINX1 PIWIL1 PIWIL2 PIWIL3 PIWIL4 PLD6 PLRG1 PNLDC1 PNN PNO1 PNPT1 PNRC2 POLDIP3 POLR1E POLR1G POLR2A POLR2B POLR2D POLR2E POLR2F POLR2G POLR2H POLR2I POLR2J POLR2J2 POLR2J3 POLR2K POLR2L POLRMT POP1 POP4 POP5 POP7 PPAN PPARGC1A PPARGC1B PPIE PPIH PPIL3 PPIL4 PPP1R10 PPP1R8 PPRC1 PPWD1 PQBP1 PRDX1 PRIM1 PRKDC PRKRA PRORP PRP4K PRPF18 PRPF19 PRPF3 PRPF31 PRPF38A PRPF38B PRPF39 PRPF4 PRPF40A PRPF40B PRPF6 PRPF8 PRR3 PSIP1 PSMA1 PSMA6 PSPC1 PSTK PTBP1 PTBP2 PTBP3 PTCD1 PTCD2 PTCD3 PTGES3 PTGES3L-AARSD1 PTRH1 PTRH2 PTRHD1 PUF60 PUM1 PUM2 PUM3 PURA PURB PURG PUS1 PUS10 PUS3 PUS7 PUS7L PUSL1 PWP2 PYM1 QKI QRSL1 QTRT1 QTRT2 R3HCC1 R3HCC1L R3HDM1 R3HDM2 RAE1 RALY RALYL RAMAC RAN RANBP17 RANBP2 RANBP6 RARS1 RARS2 RAVER1 RAVER2 RBBP6 RBFOX1 RBFOX2 RBFOX3 RBM10 RBM11 RBM12 RBM12B RBM14 RBM15 RBM15B RBM17 RBM18 RBM19 RBM20 RBM22 RBM23 RBM24 RBM25 RBM26 RBM27 RBM28 RBM3 RBM33 RBM34 RBM38 RBM39 RBM4 RBM41 RBM42 RBM43 RBM44 RBM45 RBM46 RBM47 RBM48 RBM4B RBM5 RBM6 RBM7 RBM8A RBMS1 RBMS2 RBMS3 RBMX RBMX2 RBMXL1 RBMXL2 RBMXL3 RBMY1A1 RBMY1B RBMY1D RBMY1E RBMY1F RBMY1J RBPMS RBPMS2 RC3H1 RC3H2 RCL1 RDM1 REPIN1 REXO1 REXO2 REXO4 RIDA RIGI RIOK1 RIOK2 RIOK3 RNASE1 RNASE10 RNASE11 RNASE12 RNASE13 RNASE2 RNASE3 RNASE4 RNASE6 RNASE7 RNASE8 RNASE9 RNASEH1 RNASEH2A RNASEH2B RNASEH2C RNASEK RNASEL RNASET2 RNF113A RNF113B RNF17 RNGTT RNH1 RNMT RNPC3 RNPS1 RO60 RP9 RPF1 RPF2 RPL10 RPL10A RPL10L RPL11 RPL12 RPL13 RPL13A RPL14 RPL15 RPL17 RPL18 RPL18A RPL19 RPL21 RPL22 RPL22L1 RPL23 RPL23A RPL24 RPL26 RPL26L1 RPL27 RPL27A RPL28 RPL29 RPL3 RPL30 RPL31 RPL32 RPL34 RPL35 RPL35A RPL36 RPL36A RPL36AL RPL37 RPL37A RPL38 RPL39 RPL39L RPL3L RPL4 RPL41 RPL5 RPL6 RPL7 RPL7A RPL7L1 RPL8 RPL9 RPLP0 RPLP1 RPLP2 RPP14 RPP21 RPP25 RPP25L RPP30 RPP38 RPP40 RPS10 RPS11 RPS12 RPS13 RPS14 RPS15 RPS15A RPS16 RPS17 RPS18 RPS19 RPS19BP1 RPS2 RPS20 RPS21 RPS23 RPS24 RPS25 RPS26 RPS27 RPS27A RPS27L RPS28 RPS29 RPS3 RPS3A RPS4X RPS4Y1 RPS4Y2 RPS5 RPS6 RPS7 RPS8 RPS9 RPSA RPUSD1 RPUSD2 RPUSD3 RPUSD4 RRBP1 RRP1 RRP12 RRP15 RRP1B RRP36 RRP7A RRP8 RRP9 RRS1 RSL1D1 RSL24D1 RSRC1 RTCA RTCB RTF1 RTL3 RUVBL1 RUVBL2 SAFB SAFB2 SAMD4A SAMD4B SAMHD1 SAP18 SARNP SARS2 SART1 SART3 SBDS SCAF1 SCAF11 SCAF4 SCAF8 SECISBP2 SECISBP2L SEPSECS SERBP1 SETD1A SETD1B SETD7 SETX SF1 SF3A1 SF3A2 SF3A3 SF3B1 SF3B2 SF3B3 SF3B4 SF3B5 SF3B6 SFPQ SFSWAP SHQ1 SIDT1 SIDT2 SKIC2 SKIC8 SLBP SLC4A1AP SLIRP SLTM SLU7 SMAD1 SMAD2 SMAD3 SMAD4 SMAD5 SMAD6 SMAD7 SMAD9 SMG1 SMG5 SMG6 SMG7 SMG8 SMG9 SMN1 SMN2 SMNDC1 SND1 SNIP1 SNRNP200 SNRNP25 SNRNP27 SNRNP35 SNRNP40 SNRNP48 SNRNP70 SNRPA SNRPA1 SNRPB SNRPB2 SNRPC SNRPD1 SNRPD2 SNRPD3 SNRPE SNRPF SNRPG SNRPN SNU13 SNUPN SNW1 SON SPATS2 SPATS2L SPEN SPOUT1 SRA1 SRBD1 SREK1 SRFBP1 SRP14 SRP19 SRP54 SRP68 SRP72 SRP9 SRPK2 SRPRA SRRM1 SRRM2 SRRM3 SRRM4 SRRT SRSF1 SRSF10 SRSF11 SRSF12 SRSF2 SRSF3 SRSF4 SRSF5 SRSF6 SRSF7 SRSF8 SRSF9 SSB SSU72 STAU1 STAU2 STN1 STRAP STRBP SUB1 SUGP1 SUGP2 SUPT4H1 SUPT5H SUPT6H SUPV3L1 SURF6 SUZ12 SWT1 SYF2 SYMPK SYNCRIP TAF15 TAF9 TARBP1 TARBP2 TARDBP TARS1 TARS2 TARS3 TBL3 TCERG1 TCOF1 TDRD1 TDRD10 TDRD12 TDRD15 TDRD3 TDRD5 TDRD6 TDRD7 TDRD9 TDRKH TEFM TENT2 TENT4A TENT4B TENT5A TEP1 TERT TEX13A TFAM TFB1M TFB2M TFIP11 TGS1 THG1L THOC1 THOC2 THOC3 THOC5 THOC6 THOC7 THRAP3 THUMPD1 THUMPD2 THUMPD3 TIA1 TIAL1 TIPARP TLR3 TLR7 TLR8 TNPO1 TNPO2 TNPO3 TNRC6A TNRC6B TNRC6C TOE1 TOP1 TOP3B TPR TRA2A TRA2B TRDMT1 TRIM21 TRIM25 TRIM56 TRIM71 TRIT1 TRMT1 TRMT10A TRMT10B TRMT10C TRMT11 TRMT112 TRMT13 TRMT1L TRMT2A TRMT2B TRMT44 TRMT5 TRMT6 TRMT61A TRMT61B TRMU TRNAU1AP TRNT1 TRPT1 TRUB1 TRUB2 TSEN15 TSEN2 TSEN34 TSEN54 TSFM TSLIG3A TSLIG3B TSLIG3C TSN TSNAX TSR1 TSR2 TSR3 TST TTF2 TUFM TUT1 TUT4 TUT7 TXNL4A TXNL4B TYW1 TYW2 TYW3 TYW5 U2AF1 U2AF1L4 U2AF2 U2SURP UBA1 UBA52 UBAP2 UBAP2L UBTF UHMK1 UNK UNKL UPF1 UPF2 UPF3A UPF3B URB1 URB2 URM1 USB1 USP10 USP39 UTP11 UTP14A UTP14C UTP15 UTP18 UTP20 UTP23 UTP3 UTP6 VARS1 VARS2 WARS1 WARS2 WBP4 WDR12 WDR3 WDR36 WDR4 WDR43 WDR46 WDR5 WDR83 WRAP53 XAB2 XPO1 XPO4 XPO5 XPO6 XPO7 XPOT XRCC6 XRN1 XRN2 YARS1 YARS2 YBX1 YBX2 YBX3 YRDC YTHDC1 YTHDC2 YTHDF1 YTHDF2 YTHDF3 ZC3H10 ZC3H11A ZC3H12A ZC3H12B ZC3H12C ZC3H12D ZC3H13 ZC3H14 ZC3H15 ZC3H18 ZC3H3 ZC3H4 ZC3H6 ZC3H7A ZC3H7B ZC3H8 ZC3HAV1 ZC3HAV1L ZC3HC1 ZCCHC13 ZCCHC14 ZCCHC17 ZCCHC2 ZCCHC24 ZCCHC3 ZCCHC7 ZCCHC8 ZCCHC9 ZCRB1 ZFC3H1 ZFP36 ZFP36L1 ZFP36L2 ZFR ZFR2 ZGPAT ZMAT2 ZMAT3 ZMAT5 ZNF106 ZNF239 ZNF326 ZNF346 ZNF385A ZNF473 ZNF579 ZNF598 ZNF622 ZNF638 ZNF768 ZNFX1 ZNHIT6 ZRANB2 ZRSR2

Column: sj-xls-3-imr-10.1177_03000605221106285.xls-RBP_table-gene_id
Genes (1474): A1CF AAR2 AARS1 AARS2 AARSD1 ABCE1 ABT1 ACIN1 ACO1 ADAD1 ADAD2 ADAR ADARB1 ADARB2 ADAT1 ADAT2 ADAT3 AEN AFF1 AFF3 AFF4 AGFG1 AGO1 AGO2 AGO3 AGO4 AIMP1 AIMP2 AK6 AKAP1 AKAP17A AKAP8 AKAP8L ALKBH1 ALKBH5 ALKBH8 ALYREF ANG ANGEL1 ANGEL2 ANKHD1 ANKRD17 APEX1 API5 APOBEC1 APOBEC2 APOBEC3F APOBEC3G APOBEC3H APOBEC4 APTX AQR ARHGEF28 ARL6IP4 ASCC1 ASH1L ATXN1 ATXN1L ATXN2 ATXN2L AUH AZGP1 BARD1 BAZ2A BAZ2B BCDIN3D BCLAF1 BCLAF3 BICC1 BMS1 BOLL BOP1 BRCA1 BRIX1 BUD13 BYSL BZW1 BZW2 C11orf68 C1D C1QBP CACTIN CALR CALR3 CANX CAPRIN1 CAPRIN2 CARHSP1 CARS1 CARS2 CASC3 CAVIN1 CCAR1 CCAR2 CCDC59 CCDC86 CCNT1 CCNT2 CD2BP2 CDC40 CDC5L CDK5RAP1 CDK9 CEBPZ CELF1 CELF2 CELF3 CELF4 CELF5 CELF6 CHERP CHTOP CIRBP CLASRP CLK1 CLK2 CLK3 CLK4 CLP1 CMSS1 CMTR1 CMTR2 CNBP CNOT1 CNOT10 CNOT11 CNOT2 CNOT3 CNOT4 CNOT6 CNOT6L CNOT7 CNOT8 CNOT9 CNP CPEB1 CPEB2 CPEB3 CPEB4 CPSF1 CPSF2 CPSF3 CPSF4 CPSF4L CPSF6 CPSF7 CRNKL1 CRYZ CSDC2 CSDE1 CSTF1 CSTF2 CSTF2T CSTF3 CTIF CTU1 CTU2 CWC22 CWC27 CWF19L1 CWF19L2 DALRD3 DAP3 DARS1 DARS2 DAZ1 DAZ2 DAZ3 DAZ4 DAZAP1 DAZL DBR1 DCAF13 DCP1B DCP2 DCPS DDX1 DDX10 DDX17 DDX18 DDX19A DDX20 DDX21 DDX23 DDX24 DDX25 DDX27 DDX28 DDX31 DDX39A DDX3X DDX3Y DDX4 DDX41 DDX42 DDX43 DDX46 DDX47 DDX49 DDX50 DDX51 DDX53 DDX54 DDX55 DDX56 DDX59 DDX60 DDX60L DEK DENR DGCR8 DHX15 DHX29 DHX30 DHX32 DHX33 DHX34 DHX35 DHX36 DHX37 DHX38 DHX40 DHX57 DHX8 DHX9 DICER1 DIMT1 DIS3 DIS3L DIS3L2 DKC1 DNAAF2 DNAAF6 DNAJC17 DNAJC21 DND1 DNMT1 DNMT3B DNTTIP2 DQX1 DRG1 DRG2 DROSHA DUS1L DUS2 DUS3L DUS4L DUSP11 DYNC1H1 DYNLL1 DZIP1 DZIP1L DZIP3 EARS2 EBNA1BP2 EDC3 EDC4 EED EEF1A1 EEF1A2 EEF1AKMT2 EEF1B2 EEF1D EEF1E1 EEF1G EEF2 EEF2K EEFSEC EFL1 EFTUD2 EIF1 EIF1AD EIF1AX EIF1AY EIF1B EIF2A EIF2AK1 EIF2AK2 EIF2AK3 EIF2AK4 EIF2B1 EIF2B2 EIF2B3 EIF2B4 EIF2B5 EIF2D EIF2S1 EIF2S2 EIF2S3 EIF2S3B EIF3A EIF3B EIF3C EIF3CL EIF3D EIF3E EIF3G EIF3H EIF3I EIF3J EIF3K EIF3L EIF3M EIF4A1 EIF4A2 EIF4A3 EIF4B EIF4E EIF4E1B EIF4E2 EIF4E3 EIF4ENIF1 EIF4G1 EIF4G2 EIF4G3 EIF5 EIF5A EIF5A2 EIF5AL1 EIF5B EIF6 ELAC1 ELAC2 ELAVL1 ELAVL2 ELAVL3 ELAVL4 ENDOG ENDOU ENDOV ENOX1 ENOX2 EPRS1 ERAL1 ERI1 ERI2 ERI3 ERN1 ERN2 ESF1 ESRP1 ESRP2 ESS2 ETF1 EWSR1 EXO1 EXOG EXOSC1 EXOSC10 EXOSC2 EXOSC3 EXOSC4 EXOSC5 EXOSC6 EXOSC7 EXOSC8 EXOSC9 EZH2 FAM120A FAM120B FAM120C FARS2 FARSA FARSB FASTK FASTKD1 FASTKD2 FASTKD3 FASTKD4 FASTKD5 FAU FBL FBLL1 FCF1 FIP1L1 FMC1-LUC7L2 FMR1 FTO FTSJ3 FUBP1 FUBP3 FUS FXR1 FXR2 FYTTD1 G3BP1 G3BP2 GAPDH GAR1 GARS1 GATB GATC GCFC2 GEMIN2 GEMIN4 GEMIN5 GEMIN6 GEMIN7 GEMIN8 GFM1 GFM2 GLE1 GNL2 GNL3 GNL3L GPATCH1 GPATCH4 GPATCH8 GRSF1 GRWD1 GSPT1 GTF2F1 GTF3A GTPBP1 GTPBP10 GTPBP2 GTPBP3 GTPBP4 GUF1 HABP4 HARS1 HARS2 HBS1L HDLBP HEATR1 HELZ HELZ2 HENMT1 HEXIM1 HEXIM2 HINT3 HNRNPA0 HNRNPA1 HNRNPA1L2 HNRNPA2B1 HNRNPA3 HNRNPAB HNRNPC HNRNPCL1 HNRNPD HNRNPDL HNRNPF HNRNPH1 HNRNPH2 HNRNPH3 HNRNPK HNRNPL HNRNPLL HNRNPM HNRNPR HNRNPU HNRNPUL1 HNRNPUL2 HTATSF1 IARS1 IARS2 IFIH1 IFIT1 IFIT1B IFIT2 IFIT3 IFIT5 IGF2BP1 IGF2BP2 IGF2BP3 IGHMBP2 ILF2 ILF3 IMP3 IMP4 INTS1 INTS10 INTS11 INTS12 INTS2 INTS3 INTS4 INTS5 INTS6 INTS6L INTS7 INTS8 INTS9 IPO11 IPO13 IPO4 IPO5 IPO7 IPO8 IPO9 IREB2 ISG20 ISG20L2 ISY1 JAKMIP1 KARS1 KAT8 KGD4 KHDC1 KHDRBS1 KHDRBS2 KHDRBS3 KHNYN KHSRP KIN KPNB1 KRR1 L1TD1 LARP1 LARP1B LARP4 LARP4B LARP6 LARP7 LARS1 LARS2 LAS1L LCMT2 LIN28A LIN28B LONP1 LRPPRC LRRC47 LRRFIP1 LRRFIP2 LSG1 LSM1 LSM10 LSM11 LSM12 LSM14B LSM3 LSM4 LSM5 LSM6 LSM7 LSM8 LUC7L LUC7L3 MAEL MAGOH MAGOHB MAK16 MARF1 MARS1 MARS2 MATR3 MAZ MBNL1 MBNL2 MBNL3 MCTS1 MECP2 MEPCE METTL1 METTL14 METTL25B METTL2A METTL2B METTL3 METTL5 MEX3A MEX3B MEX3C MEX3D MIF4GD MKRN1 MKRN2 MKRN3 MOV10 MOV10L1 MPHOSPH10 MPHOSPH6 MRM2 MRM3 MRPL1 MRPL10 MRPL11 MRPL12 MRPL13 MRPL14 MRPL15 MRPL16 MRPL17 MRPL18 MRPL19 MRPL2 MRPL20 MRPL21 MRPL22 MRPL23 MRPL24 MRPL27 MRPL28 MRPL3 MRPL30 MRPL32 MRPL33 MRPL34 MRPL35 MRPL36 MRPL37 MRPL38 MRPL39 MRPL4 MRPL40 MRPL41 MRPL42 MRPL43 MRPL44 MRPL46 MRPL47 MRPL48 MRPL49 MRPL50 MRPL51 MRPL52 MRPL53 MRPL54 MRPL55 MRPL57 MRPL58 MRPL9 MRPS10 MRPS11 MRPS12 MRPS14 MRPS15 MRPS16 MRPS17 MRPS18A MRPS18C MRPS2 MRPS22 MRPS23 MRPS24 MRPS25 MRPS26 MRPS27 MRPS28 MRPS30 MRPS31 MRPS33 MRPS34 MRPS35 MRPS5 MRPS6 MRPS7 MRPS9 MRRF MRTO4 MSI1 MSI2 MSL3 MTERF4 MTFMT MTHFSD MTIF2 MTIF3 MTO1 MTPAP MTREX MTRF1 MTRF1L MTRFR MVP MYEF2 N4BP1 NAA38 NAF1 NANOS1 NANOS2 NANOS3 NARS1 NARS2 NAT10 NCBP1 NCBP2 NCBP2L NCBP3 NFX1 NGDN NHP2 NIFK NIP7 NKRF NMD3 NOA1 NOB1 NOC2L NOC3L NOC4L NOCT NOL10 NOL11 NOL3 NOL6 NOL7 NOL8 NOL9 NOLC1 NOM1 NONO NOP10 NOP14 NOP16 NOP2 NOP53 NOP56 NOP58 NOP9 NOVA1 NOVA2 NPM1 NPM2 NPM3 NR0B1 NSA2 NSRP1 NSUN2 NSUN3 NSUN4 NSUN5 NSUN6 NSUN7 NUCLEOLIN NUDT16 NUDT16L1 NUDT21 NUFIP1 NUFIP2 NUP153 NUP42 NUTF2 NXF1 NXF2B NXF3 NXT1 NXT2 NYNRIN OAS1 OAS2 OAS3 OASL PA2G4 PABPC1 PABPC1L PABPC3 PABPC4 PABPC4L PABPC5 PABPN1 PABPN1L PAIP1 PAIP2 PAIP2B PAN2 PAN3 PAPOLA PAPOLB PAPOLG PARK7 PARN PARP1 PARP12 PARP4 PARS2 PATL1 PATL2 PCBP1 PCBP2 PCBP3 PCBP4 PCF11 PDCD11 PDCD4 PDCD7 PDE12 PEG10 PELO PES1 PHAX PHF5A PHRF1 PIH1D1 PIN4 PINX1 PIWIL1 PIWIL2 PIWIL3 PIWIL4 PLD6 PLRG1 PNLDC1 PNN PNO1 PNPT1 PNRC2 POLDIP3 POLR1E POLR1G POLR2A POLR2B POLR2D POLR2E POLR2F POLR2G POLR2H POLR2I POLR2J POLR2J2 POLR2K POLR2L POLRMT POP1 POP4 POP5 POP7 PPAN PPARGC1A PPARGC1B PPIE PPIH PPIL3 PPIL4 PPP1R8 PPRC1 PPWD1 PQBP1 PRDX1 PRIM1 PRKDC PRKRA PRORP PRP4K PRPF18 PRPF19 PRPF31 PRPF38A PRPF38B PRPF39 PRPF4 PRPF40A PRPF40B PRPF6 PRPF8 PSIP1 PSMA1 PSMA6 PSPC1 PSTK PTBP1 PTBP2 PTBP3 PTCD1 PTCD2 PTCD3 PTGES3 PTGES3L-AARSD1 PTRH1 PTRH2 PTRHD1 PUF60 PUM1 PUM2 PUM3 PURA PURB PURG PUS1 PUS10 PUS3 PUS7 PUS7L PUSL1 PWP2 PYM1 QARS1 QKI QRSL1 QTRT1 QTRT2 R3HCC1 R3HCC1L R3HDM1 R3HDM2 RAE1 RALY RALYL RAMAC RAN RANBP17 RANBP2 RANBP6 RARS1 RARS2 RAVER1 RAVER2 RBBP6 RBFOX1 RBFOX2 RBM10 RBM11 RBM12 RBM12B RBM14 RBM15 RBM17 RBM18 RBM19 RBM20 RBM22 RBM23 RBM24 RBM25 RBM26 RBM27 RBM28 RBM3 RBM33 RBM34 RBM38 RBM39 RBM4 RBM41 RBM42 RBM43 RBM44 RBM45 RBM46 RBM47 RBM48 RBM4B RBM5 RBM6 RBM7 RBMS1 RBMS2 RBMS3 RBMX RBMX2 RBMXL1 RBMXL2 RBMXL3 RBMY1A1 RBMY1B RBMY1D RBMY1E RBMY1F RBMY1J RBPMS RBPMS2 RC3H1 RC3H2 RCL1 REPIN1 REXO1 REXO2 REXO4 REXO5 RIDA RIGI RIOK1 RIOK2 RIOK3 RNASE1 RNASE10 RNASE11 RNASE12 RNASE13 RNASE2 RNASE3 RNASE4 RNASE6 RNASE7 RNASE8 RNASE9 RNASEH1 RNASEH2A RNASEH2B RNASEH2C RNASEK RNASEL RNASET2 RNF113A RNF113B RNF17 RNGTT RNH1 RNMT RNPC3 RNPS1 RO60 RP9 RPF1 RPF2 RPL10 RPL10A RPL10L RPL11 RPL12 RPL13 RPL13A RPL14 RPL15 RPL17 RPL18 RPL18A RPL19 RPL21 RPL22 RPL22L1 RPL23 RPL23A RPL24 RPL26 RPL26L1 RPL27 RPL27A RPL28 RPL29 RPL3 RPL30 RPL31 RPL32 RPL34 RPL35 RPL35A RPL36 RPL36AL RPL37 RPL37A RPL38 RPL39 RPL39L RPL3L RPL4 RPL41 RPL5 RPL6 RPL7 RPL7L1 RPL8 RPL9 RPLP0 RPLP1 RPLP2 RPP14 RPP25 RPP25L RPP30 RPP38 RPP40 RPS10 RPS11 RPS12 RPS13 RPS14 RPS15 RPS15A RPS16 RPS17 RPS19 RPS19BP1 RPS2 RPS20 RPS21 RPS23 RPS24 RPS25 RPS26 RPS27 RPS27A RPS27L RPS28 RPS29 RPS3 RPS3A RPS4X RPS4Y1 RPS5 RPS6 RPS7 RPS8 RPS9 RPSA RPUSD1 RPUSD2 RPUSD3 RPUSD4 RRBP1 RRP1 RRP12 RRP15 RRP1B RRP36 RRP7A RRP8 RRP9 RRS1 RSL1D1 RSL24D1 RSRC1 RTCA RTCB RTF1 RTL3 RUVBL1 RUVBL2 SAFB SAFB2 SAMD4A SAMD4B SAMHD1 SAP18 SARNP SARS1 SARS2 SART1 SART3 SBDS SCAF1 SCAF11 SCAF4 SCAF8 SECISBP2 SECISBP2L SEPSECS SERBP1 SETD1A SETD1B SETD7 SETX SF1 SF3A1 SF3A2 SF3A3 SF3B1 SF3B2 SF3B3 SF3B4 SF3B5 SF3B6 SFPQ SFSWAP SHQ1 SIDT1 SIDT2 SKIC8 SLBP SLC4A1AP SLIRP SLTM SLU7 SMAD1 SMAD2 SMAD3 SMAD4 SMAD5 SMAD6 SMAD7 SMAD9 SMG1 SMG5 SMG6 SMG7 SMG8 SMG9 SMN1 SMN2 SMNDC1 SND1 SNIP1 SNRNP200 SNRNP25 SNRNP27 SNRNP35 SNRNP40 SNRNP48 SNRNP70 SNRPA SNRPA1 SNRPB SNRPB2 SNRPC SNRPD1 SNRPD2 SNRPD3 SNRPE SNRPF SNRPG SNRPN SNU13 SNUPN SNW1 SON SPATS2 SPATS2L SPEN SPOUT1 SRA1 SRBD1 SREK1 SRFBP1 SRP14 SRP19 SRP54 SRP68 SRP72 SRP9 SRPK2 SRPRA SRRM1 SRRM2 SRRM4 SRRT SRSF1 SRSF11 SRSF12 SRSF2 SRSF3 SRSF4 SRSF5 SRSF6 SRSF7 SRSF9 SSB SSU72 STAU1 STAU2 STN1 STRAP STRBP SUB1 SUGP1 SUGP2 SUPT4H1 SUPT5H SUPT6H SUPV3L1 SUZ12 SWT1 SYF2 SYMPK SYNCRIP TARBP1 TARBP2 TARDBP TARS1 TARS2 TARS3 TBL3 TCERG1 TCOF1 TDRD1 TDRD10 TDRD12 TDRD15 TDRD3 TDRD5 TDRD6 TDRD7 TDRD9 TDRKH TEFM TENT2 TENT4A TENT4B TENT5A TEP1 TERT TFAM TFB1M TFB2M TFIP11 TGS1 THG1L THOC1 THOC2 THOC3 THOC5 THOC6 THOC7 THRAP3 THUMPD1 THUMPD2 THUMPD3 TIA1 TIAL1 TIPARP TLR3 TLR7 TLR8 TNPO1 TNPO2 TNPO3 TNRC6A TNRC6B TNRC6C TOE1 TOP1 TOP3B TPR TRA2A TRA2B TRDMT1 TRIM21 TRIM25 TRIM56 TRIM71 TRIT1 TRMT1 TRMT10A TRMT10B TRMT10C TRMT11 TRMT112 TRMT13 TRMT1L TRMT2A TRMT2B TRMT44 TRMT5 TRMT6 TRMT61A TRMT61B TRMU TRNAU1AP TRNT1 TRPT1 TRUB1 TRUB2 TSEN15 TSEN2 TSEN34 TSEN54 TSFM TSLIG3A TSLIG3B TSLIG3C TSN TSNAX TSR1 TSR2 TSR3 TST TTF2 TUFM TUT1 TUT4 TUT7 TXNL4A TXNL4B TYW1 TYW2 TYW3 TYW5 U2AF1 U2AF1L4 U2AF2 U2SURP UBA1 UBA52 UBAP2 UBAP2L UBTF UHMK1 UNK UNKL UPF1 UPF2 UPF3A UPF3B URB1 URB2 URM1 USB1 USP10 USP39 UTP11 UTP14A UTP14C UTP15 UTP18 UTP20 UTP23 UTP3 UTP6 VARS2 WARS1 WARS2 WBP4 WDR12 WDR3 WDR36 WDR4 WDR43 WDR46 WDR5 WDR83 WRAP53 XAB2 XPO1 XPO4 XPO5 XPO6 XPO7 XPOT XRCC6 XRN1 XRN2 YARS1 YARS2 YBX1 YBX2 YBX3 YRDC YTHDC2 YTHDF1 YTHDF2 YTHDF3 ZC3H10 ZC3H11A ZC3H12A ZC3H12B ZC3H12C ZC3H12D ZC3H13 ZC3H14 ZC3H15 ZC3H18 ZC3H3 ZC3H4 ZC3H6 ZC3H7A ZC3H7B ZC3H8 ZC3HAV1 ZC3HAV1L ZC3HC1 ZCCHC13 ZCCHC14 ZCCHC17 ZCCHC2 ZCCHC24 ZCCHC7 ZCCHC8 ZCCHC9 ZCRB1 ZFC3H1 ZFP36 ZFP36L1 ZFP36L2 ZFR ZFR2 ZGPAT ZMAT2 ZMAT3 ZMAT5 ZNF106 ZNF239 ZNF326 ZNF346 ZNF385A ZNF473 ZNF579 ZNF598 ZNF622 ZNF638 ZNF768 ZNFX1 ZNHIT6 ZRANB2 ZRSR2

Column: sj-xls-3-imr-10.1177_03000605221106285.xls-RBP_table-members_of_paralogous_family; sj-xls-3-imr-10.1177_03000605221106285.xls-RBP_families-paralogous_family
Genes (786): AAR2 ABCE1 ABT1 ACIN1 ADAT2 ADAT3 AIMP1 AIMP2 AKAP1 AKAP17A ALKBH1 ALKBH5 ALYREF API5 APOBEC4 APTX AQR ARL6IP4 ASCC1 BARD1 BCDIN3D BICC1 BMS1 BOP1 BRCA1 BRIX1 BUD13 BYSL C11orf68 C1D C1QBP CACTIN CASC3 CCDC59 CCDC86 CD2BP2 CDC5L CEBPZ CHERP CHTOP CLASRP CLP1 CMSS1 CMTR1 CMTR2 CNOT1 CNOT10 CNOT11 CNOT2 CNOT3 CNOT4 CNOT9 CNP CPSF1 CPSF2 CRNKL1 CSDE1 CSTF3 CTU1 CTU2 CWC15 CWC22 CWC25 DALRD3 DAP3 DARS1 DARS2 DBR1 DCAF13 DCP2 DCPS DDX10 DDX18 DDX24 DDX27 DDX31 DDX41 DDX49 DDX51 DDX52 DDX54 DDX55 DDX56 DDX6 DEK DENR DGCR8 DHX34 DHX37 DICER1 DKC1 DNAAF2 DNAAF6 DNAJC21 DNMT1 DNTTIP2 DRG1 DRG2 DROSHA DUS1L DUS2 DUS3L DUS4L DXO DZIP3 EARS2 EBNA1BP2 EDC3 EDC4 EED EEF1AKMT2 EEF1E1 EEF1G EEF2K EIF1AD EIF2A EIF2B1 EIF2B2 EIF2B3 EIF2B4 EIF2B5 EIF2D EIF2S1 EIF2S2 EIF3A EIF3B EIF3D EIF3E EIF3G EIF3H EIF3J EIF3K EIF3L EIF3M EIF4ENIF1 EIF5 EIF5B EIF6 ELAC1 ELAC2 EMG1 ENDOU ENDOV EPRS1 ERAL1 ESF1 ESS2 ETF1 EXO1 EXOSC1 EXOSC10 EXOSC2 EXOSC3 EXOSC5 FARSA FARSB FASTKD1 FASTKD2 FASTKD5 FAU FCF1 FIP1L1 FTO FTSJ1 FTSJ3 FYTTD1 GAR1 GATB GATC GEMIN2 GEMIN4 GEMIN5 GEMIN6 GEMIN7 GEMIN8 GFM1 GFM2 GLE1 GNL2 GPATCH1 GPATCH4 GPKOW GRWD1 GTF2F1 GTF3A GTPBP3 GTPBP4 GUF1 HDLBP HEATR1 HELZ HENMT1 HINT3 HTATSF1 IARS1 IARS2 IGHMBP2 IMP3 IMP4 INTS1 INTS10 INTS12 INTS2 INTS3 INTS4 INTS5 INTS7 INTS8 INTS9 IPO11 IPO4 IPO9 ISY1 KARS1 KGD4 KIN KPNB1 KRR1 L1TD1 LARP6 LARS1 LARS2 LAS1L LENG9 LRPPRC LRRC47 LSM1 LSM10 LSM11 LSM12 LSM2 LSM3 LSM4 LSM5 LSM7 LUZP4 MAEL MAK16 MARF1 MARS2 MATR3 MCTS1 MECP2 MEPCE METTL1 METTL14 METTL3 METTL5 MPHOSPH10 MPHOSPH6 MRM1 MRM2 MRM3 MRPL1 MRPL10 MRPL11 MRPL12 MRPL13 MRPL14 MRPL15 MRPL16 MRPL17 MRPL18 MRPL19 MRPL2 MRPL20 MRPL21 MRPL22 MRPL23 MRPL24 MRPL27 MRPL28 MRPL3 MRPL32 MRPL33 MRPL34 MRPL35 MRPL36 MRPL37 MRPL39 MRPL4 MRPL40 MRPL41 MRPL42 MRPL43 MRPL44 MRPL45 MRPL46 MRPL47 MRPL48 MRPL49 MRPL50 MRPL51 MRPL52 MRPL53 MRPL54 MRPL55 MRPL57 MRPL58 MRPL9 MRPS10 MRPS11 MRPS12 MRPS14 MRPS15 MRPS16 MRPS17 MRPS18A MRPS18B MRPS18C MRPS2 MRPS21 MRPS22 MRPS23 MRPS24 MRPS25 MRPS26 MRPS27 MRPS28 MRPS30 MRPS31 MRPS33 MRPS34 MRPS35 MRPS5 MRPS6 MRPS7 MRPS9 MRRF MRTO4 MSL3 MTERF4 MTFMT MTG1 MTHFSD MTIF2 MTIF3 MTO1 MTREX MTRFR MVP NAA38 NAF1 NARS1 NARS2 NAT10 NCBP1 NCBP3 NELFE NGDN NHP2 NIFK NIP7 NKRF NMD3 NOA1 NOB1 NOC2L NOC3L NOC4L NOL10 NOL11 NOL12 NOL3 NOL6 NOL7 NOL8 NOL9 NOLC1 NOM1 NOP10 NOP14 NOP16 NOP53 NOP56 NOP58 NOP9 NSA2 NSRP1 NSUN2 NUCLEOLIN NUDT21 NUFIP1 NUFIP2 NUP153 NUP42 NUTF2 PAIP1 PAN2 PAN3 PARK7 PARS2 PCF11 PDCD11 PDCD4 PDCD7 PELO PES1 PHAX PHF5A PHRF1 PIH1D1 PIH1D2 PIN4 PINX1 PLD6 PLRG1 PNN PNO1 PNPT1 POLDIP3 POLR1E POLR1G POLR2D POLR2E POLR2F POLR2G POLR2H POLR2I POLR2K POLR2L POLRMT POP1 POP4 POP5 POP7 PPAN PPP1R8 PQBP1 PRIM1 PRKDC PRORP PRPF18 PRPF3 PRPF31 PRPF38A PRPF38B PRPF39 PRPF6 PRPF8 PSMA6 PSTK PTCD1 PTCD2 PTCD3 PTRH1 PTRH2 PTRHD1 PUF60 PUM3 PUS1 PUS10 PUS3 PUSL1 PWP2 PYM1 QRSL1 RAMAC RAN RBBP6 RBM17 RBM18 RBM19 RBM20 RBM22 RBM25 RBM28 RBM33 RBM34 RBM41 RBM42 RBM43 RBM44 RBM45 RBM48 RBM8A RBMX2 RDM1 REPIN1 REXO1 REXO2 RIDA RIOK2 RNASE10 RNASE13 RNASE9 RNASEH1 RNASEH2A RNASEH2B RNASEH2C RNASEK RNASEL RNASET2 RNH1 RNMT RNPC3 RNPS1 RO60 RP9 RPF1 RPF2 RPL10A RPL11 RPL12 RPL13 RPL13A RPL14 RPL15 RPL17 RPL18 RPL18A RPL19 RPL21 RPL23 RPL23A RPL24 RPL27 RPL27A RPL28 RPL29 RPL30 RPL31 RPL32 RPL34 RPL35 RPL35A RPL36 RPL37 RPL37A RPL38 RPL4 RPL41 RPL5 RPL6 RPL7A RPL8 RPL9 RPLP0 RPLP1 RPLP2 RPP14 RPP21 RPP30 RPP38 RPP40 RPS10 RPS11 RPS12 RPS13 RPS14 RPS15 RPS15A RPS16 RPS18 RPS19 RPS19BP1 RPS2 RPS20 RPS21 RPS23 RPS24 RPS25 RPS26 RPS27A RPS28 RPS29 RPS3 RPS3A RPS5 RPS6 RPS7 RPS8 RPS9 RPUSD1 RPUSD2 RRP12 RRP15 RRP36 RRP7A RRP8 RRP9 RRS1 RSL1D1 RSL24D1 RSRC1 RTCB RTF1 RUVBL1 RUVBL2 SAMHD1 SAP18 SARNP SART1 SART3 SBDS SCAF1 SCAF11 SEPSECS SETD7 SETX SF3A1 SF3A2 SF3A3 SF3B1 SF3B2 SF3B4 SF3B5 SF3B6 SFSWAP SHQ1 SKIC2 SLBP SLC4A1AP SLIRP SLU7 SMG1 SMG5 SMG6 SMG7 SMG8 SMG9 SMNDC1 SND1 SNIP1 SNRNP25 SNRNP27 SNRNP48 SNRPA1 SNRPC SNRPD1 SNRPD2 SNRPD3 SNRPE SNRPG SNU13 SNUPN SNW1 SON SPOUT1 SRA1 SRBD1 SRFBP1 SRP14 SRP19 SRP54 SRP68 SRP72 SRP9 SRPRA SRRM1 SRRM4 SRRT SSU72 STN1 SUB1 SUPT4H1 SUPT5H SUPT6H SUPV3L1 SURF6 SUZ12 SWT1 SYF2 SYMPK TARBP1 TBL3 TCOF1 TDRD10 TDRD12 TDRD3 TDRD5 TDRD7 TDRKH TEFM TEP1 TERT TFAM TFB2M TFIP11 TGS1 THG1L THOC1 THOC2 THOC3 THOC5 THOC6 THOC7 THUMPD1 TOE1 TPR TRDMT1 TRIT1 TRMT1 TRMT11 TRMT112 TRMT13 TRMT1L TRMT44 TRMT5 TRMT6 TRMT61A TRMT61B TRMU TRNT1 TRPT1 TSEN15 TSEN2 TSEN34 TSEN54 TSFM TSN TSNAX TSR1 TSR2 TSR3 TTF2 TYW2 TYW3 U2SURP UBTF UPF2 URB1 URB2 URM1 USB1 USP10 USP39 UTP11 UTP15 UTP18 UTP20 UTP23 UTP3 UTP6 VARS2 WARS1 WARS2 WBP4 WDR3 WDR36 WDR4 WDR43 WDR46 WRAP53 XAB2 XPO1 XPO4 XPO5 XPO6 XPOT XRCC6 XRN1 XRN2 YARS1 YARS2 YRDC YTHDC1 ZC3H10 ZC3H11A ZC3H13 ZC3H14 ZC3H15 ZC3H18 ZC3H3 ZC3HAV1L ZC3HC1 ZCCHC17 ZCCHC24 ZCCHC3 ZCCHC7 ZCCHC8 ZCCHC9 ZCRB1 ZFC3H1 ZGPAT ZMAT2 ZMAT3 ZMAT5 ZNF579 ZNF598 ZNF622 ZNF638 ZNF768 ZNFX1 ZNHIT6 ZRANB2

Column: sj-xls-3-imr-10.1177_03000605221106285.xls-RBP_table-representative_family_member
Genes (316): A1CF AAMP AARS1 AARSD1 ABCF1 ACO1 ADAD1 AEN AFF1 AGFG1 AGO1 AICDA AKAP13 AKAP8 ALKBH8 ANG ANGEL1 ANKHD1 APEX1 ARPP21 ASCC3 ASH1L ATG16L1 ATXN1 ATXN2 AUH AZGP1 BAZ2A BCLAF1 BTRC BUB3 BZW1 C2orf15 C6orf52 CALR CAPRIN1 CARHSP1 CARS1 CAVIN4 CCAR1 CCNC CDC40 CDK10 CDK5RAP1 CELF1 CIRBP CLK1 CNBP CNOT7 CPEB1 CPSF3 CPSF4 CPSF6 CRYZ CSTF1 CSTF2 CTIF CWF19L1 DAZ1 DAZAP1 DCP1A DDB1 DDX17 DDX19A DDX20 DDX21 DDX23 DDX28 DDX3X DDX60 DHX15 DHX36 DHX38 DIMT1 DIS3 DNAH1 DNAJC12 DNAL4 DNMT3A DUSP11 DZIP1 EEF1A1 EEF1B2 EEF2 EEFSEC EIF1 EIF1AX EIF2AK1 EIF2S3 EIF3C EIF3I EIF4A1 EIF4B EIF4E EIF4G1 EIF5A ELAVL1 ENDOG ENOX1 ERI1 ERN1 EWSR1 EXOSC4 EXOSC7 EZH1 FAM120A FARS2 FASTK FBL FBXO17 FMR1 FRG1 FUBP1 G3BP1 GAPDH GCFC2 GNL1 GNL3 GPATCH8 GSPT1 GTPBP1 GTPBP10 HABP4 HARS1 HDGF HELZ2 HEXIM1 HNRNPA0 HNRNPC HNRNPF HNRNPK HNRNPL HNRNPM HNRNPU HSPBAP1 IFIT1 IGF2BP1 ILF2 INTS6L IPO13 IPO5 IPO7 JAKMIP1 KAT5 KHDC1 KHDRBS1 KTN1 LARP1 LARP4 LARP7 LCMT1 LIN28A LONP1 LRRFIP1 LSM14A LSM6 LUC7L MAGOH MAZ MBNL1 METAP2 METTL25 METTL2A MEX3A MKRN1 MOV10 MPST MTPAP MTRF1 NANOS1 NCBP2 NFX1 NONO NOP2 NOVA1 NPM1 NR0B1 NSUN5 NUDT16 NXF1 NXT1 NYNRIN OAS1 PABPC1 PABPN1 PAIP2 PAPOLA PARN PARP1 PARP11 PARP4 PATL1 PEBP1 PEG10 PIWIL1 PNRC1 POLR1B POLR2A POLR2J PPARGC1A PPIA PPIB PPP1R10 PRDX1 PRKRA PRPF19 PRPF40A PSMA1 PTGES3 PUM1 PURA PUS7 QTRT1 R3HCC1 RANBP17 RANBP2 RARS1 RAVER1 RBFOX1 RBM10 RBM11 RBM14 RBM15 RBM23 RBM24 RBM26 RBMS1 RBMX RBPMS RC3H1 RCL1 RIGI RIOK1 RNASE11 RNF113A RNF17 RPL10 RPL22 RPL26 RPL3 RPL36A RPL39 RPL7 RPP25 RPS17 RPS27 RPS4X RPSA RPUSD3 RRP1 SAFB SAMD4A SCAF4 SECISBP2 SETD1A SIDT1 SMAD1 SMN1 SNRNP35 SNRPA SNRPB SPATS2 SREK1 SRPK1 SRRM2 SRSF1 SRSF10 STAU1 SUGP1 TAF9 TARS1 TCERG1 TDRD15 TENT2 TENT4B TENT5A TEX13A THUMPD2 TIA1 TLR3 TNPO1 TNRC6A TOP1 TOP3A TRA2A TRIM21 TRIM25 TRIM45 TRMT10B TRMT2A TRUB1 TSLIG3A TXNL4A TYW1 U2AF1 U2AF2 UBA1 UBA52 UBAP2 UNK UPF3A UTP14A VARS1 WDR12 YBX1 YTHDF1 ZC3H12A ZC3H4 ZC3H7A ZCCHC14 ZFP36 ZFP62 ZFR ZMAT1 ZNF239 ZNF385A
